Paper: PMC8196035
Gene lists read by software from the paper's tables and supplementary files (Rummagene). Names were converted to human gene symbols, whatever the organism studied; row order is not kept.

Column: 41525_2021_Article_213.nxml--Gene_name; 41525_2021_Article_213.nxml--Nearest_gene
Caption: to gene expression, and links to inflammation and CVD traits in public databases (Table **4**)  Relationship between DNA methylation and gene expression as reported in the IMETHYL databasePCFAM124BDNAJC28PRPS1L1PTPRN2CD81HOMEZLRRC14SRRM1BTG4PADI1FAM167BIntergenicPHYH
Genes (13): BTG4, CD81, DNAJC28, FAM124B, FAM167B, HOMEZ, LRRC14, PADI1, PC, PHYH, PRPS1L1, PTPRN2, SRRM1
